Source: Rummagene, which extracts columns of genes from supplementary tables. Genes are given as human symbols even where the study used another organism, and not in the table's order.

Genes (7): SIRT1, SIRT2, SIRT3, SIRT4, SIRT5, SIRT6, SIRT7
Column: 12672_2025_Article_3217.nxml-Table_1-Name

Paper: PMC12286909
